Paper: PMC13710951
Gene lists read by software from the paper's tables and supplementary files (Rummagene). Names were converted to human gene symbols, whatever the organism studied; row order is not kept.

Column: v1.xml-Table_1-Gene
Genes (29): SLC2A4, HNF1B, SLC30A8, NEUROD1, IRS1, KANK1, PAM, ABCC8, PDX1, IGF2BP2, HNF1A, HNF4A, IGF1R, KCNQ1, KCNK16, IGF2, MTOR, GCKR, GCK, TCF7L2, MTNR1B, WFS1, TBC1D30, PPP1R3B, SGSM2, ADCY5, KCNJ11, INS, CDKAL1
